Paper: PMC7483417
Source: Rummagene, which extracts columns of genes from supplementary tables. Genes are given as human symbols even where the study used another organism, and not in the table's order.

Column: 41523_2020_Article_185.nxml--eQTL_target_gene
Caption: relevant tissue (mammary, ovarian, blood, and adipose)34, based on the 1000 genomes and Encode data3**5**  Target genesKIF26BSGCZMIR383CACFD1MED22SLC2A6MBIPGAS7CHST9MANFDCAF1RBM15BRAD54L2TEX264GRM2ZRANB1CTBP2TMEM229BRAD51BLINC01811CREB5ASPHGATA3ZNF644CLASP1NIFKNIFK-AS1ARHGEF39TPM2GBA2RUSC2CD72TMEM8BTRAV
Genes (18): TMEM8B, ARHGEF39, ZRANB1, ATP5F1C, TPM2, GAS7, DNAJB5, CLASP1, CD72, RUSC2, MED22, NIFK, GBA2, RALGDS, ABO, TFCP2L1, GRM2, CACFD1

Column: 41523_2020_Article_185.nxml--Positional_target_gene
Genes (30): MED22, NIFK, TEX264, KIF26B, TMEM8B, RAD51B, MANF, SGCZ, GAS7, ZRANB1, DCAF1, CD72, ARHGEF39, GRM2, ASPH, RBM15B, CREB5, ZNF644, CHST9, GATA3, TMEM229B, TPM2, GBA2, CLASP1, CACFD1, RAD54L2, SLC2A6, RUSC2, MBIP, CTBP2
